Paper: PMC10259007
Source: Rummagene, which extracts columns of genes from supplementary tables. Genes are given as human symbols even where the study used another organism, and not in the table's order.

Column: 12711_2023_Article_811.nxml--Phenotyping_group; 12711_2023_Article_811.pdf-7-Phenotyping_group
Caption: Average BW1 in batch B1 was 85.6 ± 1**2**  Mean and standard deviation of raw TLE (rTLE) in the acute hyperthermia phenotyping groups in batch B1G1G2G3G4G5G6G7
Genes (6): BAG6, C6orf47, CLIC1, GPANK1, MSH5, PRB3
